Source: Rummagene, which extracts columns of genes from supplementary tables. Genes are given as human symbols even where the study used another organism, and not in the table's order.

Genes (148): ACTA2 ACTC1 ACTN2 ACVRL1 APC APOB ATM ATP7B AXIN2 BAG3 BAP1 BARD1 BMPR1A BMPR2 BRCA1 BRCA2 BRIP1 CACNA1C CACNA1S CACNB2 CALM1 CALM2 CALM3 CASQ2 CAV1 CAV3 CDC73 CDH1 CDK4 CDKN2A CHEK2 COL3A1 CRYAB CSRP3 CTNNA1 DES DICER1 DMD DSC2 DSG2 DSP EMD ENG EPCAM F2 F5 F9 FBN1 FH FHL1 FLCN FLNC GDF2 GLA GPD1L GREM1 HAMP HCN4 HFE HOXB13 JUP KCNE1 KCNE2 KCNH2 KCNJ2 KCNQ1 KIT LAMP2 LDLR LDLRAP1 LMNA MAX MEN1 MET MITF MLH1 MSH2 MSH3 MSH6 MUTYH MYBPC3 MYH11 MYH7 MYL2 MYL3 MYLK NBN NF1 NF2 NKX2-5 NTHL1 OTC PALB2 PCSK9 PDGFRA PKP2 PLN PMS2 POLD1 POLE PRKAG2 PRKAR1A PRKG1 PROC PROS1 PTCH1 PTEN RAD50 RAD51C RAD51D RB1 RBM20 RET RYR1 RYR2 SCN5A SDHA SDHAF2 SDHB SDHC SDHD SERPINA1 SERPINC1 SGCD SLC40A1 SMAD3 SMAD4 SMARCA4 SMARCB1 STK11 TCAP TFR2 TGFB2 TGFB3 TGFBR1 TGFBR2 TMEM127 TMEM43 TNNC1 TNNI3 TNNT2 TP53 TPM1 TSC1 TSC2 VCL VHL WT1
Column: Table1.XLSX-Table_S1-Table_S1_Genes_included_in_the_analysis
Caption: Click here for additional data file

Genes (45): APC ATM AXIN2 BARD1 BMPR1A BRCA1 BRCA2 BRIP1 CDH1 CDK4 CDKN2A CHEK2 DICER1 EPCAM GREM1 HOXB13 KIT MEN1 MLH1 MSH2 MSH3 MSH6 MUTYH NBN NF1 NTHL1 PALB2 PDGFRA PMS2 POLD1 POLE PTEN RAD51C RAD51D SDHA SDHB SDHC SDHD SMAD4 SMARCA4 STK11 TP53 TSC1 TSC2 VHL
Column: Table1.XLSX-Table_S3-Table_S3_Summary_of_positive_findings_in_HCS_genes_among_probands_and_resulting_cascade_testing_in_relatives
Caption: Click here for additional data file

Paper: PMC9243226
